Paper: PMC5045293
Source: Rummagene, which extracts columns of genes from supplementary tables. Genes are given as human symbols even where the study used another organism, and not in the table's order.

Column: elife-20125-table1-data1.xlsx-Sheet1-Unnamed_1
Caption: MAP3K8, KSR2, RPS6KA4, and RGS3. 5 of 6 occurred in probands with sagittal craniosynostosis (**Table 1—source data 1**)  De novo mutations in 132 trios with sagittal and/or metopic craniosynostosis.Mutations highlighted in orange are likely loss of function mutations, those highlighted in blue are likely damaging missense mutations (D-mis) as called by MetaSVM, and those without highlight are predicted to be tolerated (T-mis) or are synonymous (syn).DOI: http://dx.doi.org/10.7554/eLife.20125.005
Genes (139): MESP1, CSF2RB, KDM4E, SPG11, RPS6KA4, CHCHD4, DUSP5, AGAP3, SCEL, IVD, ASB5, RUFY1, RCCD1, RPUSD2, USP20, PSMB10, MARCO, CBX4, SI, NCOR2, EP300, PRDM15, ABCC5, AFAP1L2, HS6ST3, NUAK1, TUT4, MAMDC2, TEX15, STAP2, EDEM1, MAP3K8, SGPL1, DOCK2, ARMC6, CATSPER4, COL11A1, NFKBIA, KIF17, SMURF1, PKD1L1, CGNL1, ZNF517, ZNF638, OTOGL, HELZ2, NEURL4, GOLGB1, KLHL26, SLC2A14, PWWP2A, TIFA, ARHGAP33, PHACTR4, YWHAH, SPAG6, DOCK8, SPRY1, RASAL2, IPO8, RIF1, IDI2, ADH1A, C1orf141, GGT7, CALD1, CACNA1H, PLA2G3, FOXM1, MUC13, C1RL, NAA25, ARFGEF2, CRHR2, RTN4RL1, MUC17, DONSON, TTC12, RGS3, GPR137C, ACADM, NR1D1, H2AZ2, DNAH11, SLC12A6, COMMD5, BAZ2A, LRIT1, DCAF13, MYOM1, GPRC5A, GRIN2A, DECR2, SLC4A3, PEPD, QTRT2, GTSE1, BMPER, FGG, STUM, TSC1, TBCB, NLGN2, CBX7, H3C1, DUS3L, TENM2, ADGRL3, SPRY4, GAK, ZNF836, KSR2, DMXL2, RTL1, UGT2B10, VPS13B, NPHS1, THBS1, KCNH3, THRAP3, DMBT1, ZNF292, SEZ6, TTN, KIF22, SNX15, NME5, WFIKKN1, KIAA1549, KYAT3, SMAD6, CRACD, C22orf23, MCM6, SPTBN4, SGK2, ZFC3H1, TSPYL1, SYNE1
